Paper: PMC13685409
Gene lists read by software from the paper's tables and supplementary files (Rummagene). Names were converted to human gene symbols, whatever the organism studied; row order is not kept.

Column: ic6c04414_si_001.pdf-11-Ru3
Genes (7): C2, C3, C4A, C5, C6, C7, C9

Column: ic6c04414_si_001.pdf-14-C3
Genes (5): C3, C4A, C5, C9, POLR3E

Column: ic6c04414_si_001.pdf-14-C1
Genes (5): C2, C4A, C9, CNOT11, POLR3E

Column: ic6c04414_si_001.pdf-15-C30; ic6c04414_si_001.pdf-32-C38
Genes (6): CD82, CKLF, MIEN1, POLR3E, POLR3F, POLR3G

Column: ic6c04414_si_001.pdf-17-P2
Genes (6): C2, C3, C4A, C5, C6, C7

Column: ic6c04414_si_001.pdf-28-C1
Genes (11): BBS9, C2, C3, C4A, C5, C6, C7, C9, CD82, CKLF, POLR3G

Column: ic6c04414_si_001.pdf-29-C32
Genes (5): CD82, CDK5RAP1, CNOT11, MIEN1, POLR3F

Column: ic6c04414_si_001.pdf-30-C2
Genes (5): C2, C3, C4A, C5, C9

Column: ic6c04414_si_001.pdf-30-C1
Genes (6): C2, C5, C9, CD82, CKLF, POLR3G

Column: ic6c04414_si_001.pdf-31-C5
Genes (6): C5, C6, C7, CD82, CKLF, POLR3G

Column: ic6c04414_si_001.pdf-32-C31
Genes (6): CD82, CKLF, CNOT11, MIEN1, POLR3E, POLR3F
